Paper: PMC4594767
Gene lists read by software from the paper's tables and supplementary files (Rummagene). Names were converted to human gene symbols, whatever the organism studied; row order is not kept.

Column: emss-65388.nxml--Gene
Caption: of the 3,802 human housekeeping genes against the subset of 300 human housekeeping genes (**Table 6**)  THE 300 HUMAN GENES IN THE CONSERVED MATERNAL DATASETNOP5/NOP58NAP1L4OTUB1OSBPL2PAK2PCAFPCTK1PPWD1PPIEPPIFPPIHPRDX1PRDX2PECIPI4KBPLAAPRPSAP1PAFAH1B1PLRG1PHBPHB2PSMC2PSMC3PSMC4PSMC5PSMC6PSMD10PSMD11PSMA1PSMA2PSMA3PSMA4PSMA5PSMA6PSMA7PSMB2PSMB6PSMB7PIAS1PRKAA1PPP1CCPPP2CBPPP2R5DPPP4CPPP6CPSKH1PTPN1PRPF31PRPF4PWP2RAB10RAB11BRAB14RAB18RAB1ARAB2ARAB5CRAB7ARDXRANBP1RANRAP1ARHOARESTRFC2RFC5RBBP4RXRARDH14REXO1RPL14RPL35RPS6KB1RPS6KB2RPS6KA3RRP1AHCYSCRIBSTRAPSETD8SMAD5SMU1SHOC2SLC25A11SLC25A39SLC39A7SPG7SPATA5L1SFRS2SAE1UBA2TAF5LTNKS2TCP1TXN2TXNDC9TIAL1TRAP1TOMM70ATPI1TUFMTUBA1BTUBA1CTUBBYWHABYWHAEUBA52UBBUBCUBE3CUBA3UBE2V1UBE2AUBE2BUBE2D2UBE2D3UBE2G2UBE2IUBE2NUBE2Q1UBE2R2VRK2VPS4AAKT1VCPVBP1RALAWDR12WDR3WDR57WDR5BWDR61YPEL2YME1L1YY1ZBTB6ZNF138ZNF195ZNF197ZNF289ZNF347ZNF37AZNF397ZNF41ZNF506ZNF91ZFAND1ZFAND5ZDHHC5ZRF1
Genes (148): AAMP ABCB10 ABCB7 ACAD9 ACADVL ACTR1A ACTR1B AHSA1 ALDH9A1 ANKRD17 ANKRD28 ARF1 ARF5 ARF6 ARFGAP3 ARL1 ARNT ATAD1 ATP5F1A ATP5F1B BPTF BRD7 BUB3 CAB39 CALU CBR4 CCT3 CCT4 CCT5 CCT6A CCT7 CCT8 CD63 CDC37 CDC42 CDC5L CDK12 CDK9 CHD4 CLEC3B CLK3 CNBP COPA COPS2 CSNK1A1 CSNK1D CSNK2A3 CSTF1 CSTF2T CTCF CTDSP2 CUL1 CUL4B CYB5B CYP2U1 DAZAP1 DDX1 DDX17 DDX18 DDX19B DDX21 DDX23 DDX24 DDX27 DDX3X DDX41 DDX47 DDX54 DDX56 DHRS7B DHX15 DHX38 DHX8 DLG1 DNAJA2 DNAJA3 DNAJB12 DNAJC10 DNAJC17 DNAJC5 DUSP16 ECHS1 EEF2 EIF2AK3 EIF3D EIF3I EIF4A1 EIF4A3 EIF4E2 ELAVL1 ERGIC2 ETFA FBXW11 FKBP3 FTSJ1 FZR1 GNL2 GNL3 GNPDA1 GRPEL1 GRWD1 GTF2B GTPBP10 GTPBP4 H2AZ2 HAT1 HBS1L HGS HNRNPD HSPA5 HSPA8 HSPA9 HSPE1 IMP4 JAK1 KLHL8 KPNA1 L3MBTL2 LRRC47 MAP2K1 MAP2K2 MAP2K5 MAP4K4 MAPK1 MAPK9 MAPKAPK2 MAPRE2 MCM7 MLH1 MLLT1 MRPL4 MTMR1 MTRR MYNN MYO1E NAA10 NDUFS8 NEDD8 NEK4 NF2 NHP2 NOP10 NOP56 NSUN2 RPF1 SNU13 SRSF10 UBR7

Column: emss-65388.nxml--Gene_1
Genes (150): AFG2B AHCY AKT1 ARFGAP2 CDK16 DNAJC2 ECI2 KAT2B KMT5A NAP1L4 NOP58 OSBPL2 OTUB1 PAFAH1B1 PAK2 PHB1 PHB2 PI4KB PIAS1 PLAA PLRG1 PPIE PPIF PPIH PPP1CC PPP2CB PPP2R5D PPP4C PPP6C PPWD1 PRDX1 PRDX2 PRKAA1 PRPF31 PRPF4 PRPSAP1 PSKH1 PSMA1 PSMA2 PSMA3 PSMA4 PSMA5 PSMA6 PSMA7 PSMB2 PSMB6 PSMB7 PSMC2 PSMC3 PSMC4 PSMC5 PSMC6 PSMD10 PSMD11 PTPN1 PWP2 RAB10 RAB11B RAB14 RAB18 RAB1A RAB2A RAB5C RAB7A RALA RAN RANBP1 RAP1A RBBP4 RDH14 RDX REST REXO1 RFC2 RFC5 RHOA RPL14 RPL35 RPS6KA3 RPS6KB1 RPS6KB2 RRP1 RXRA SAE1 SCRIB SHOC2 SKIC8 SLC25A11 SLC25A39 SLC39A7 SMAD5 SMU1 SNRNP40 SPG7 SRSF2 STRAP TAF5L TCP1 TIAL1 TNKS2 TOMM70 TPI1 TRAP1 TUBA1B TUBA1C TUBB TUFM TXN2 TXNDC9 UBA2 UBA3 UBA52 UBB UBC UBE2A UBE2B UBE2D2 UBE2D3 UBE2G2 UBE2I UBE2N UBE2Q1 UBE2R2 UBE2V1 UBE3C VBP1 VCP VPS4A VRK2 WDR12 WDR3 WDR5B YME1L1 YPEL2 YWHAB YWHAE YY1 ZBTB6 ZDHHC5 ZFAND1 ZFAND5 ZNF138 ZNF195 ZNF197 ZNF347 ZNF37A ZNF397 ZNF41 ZNF506 ZNF91
